Paper: PMC10806268 (part 162 of 167)
Source: Rummagene, which extracts columns of genes from supplementary tables. Genes are given as human symbols even where the study used another organism, and not in the table's order.

Column: mmc5.xlsx-h_all_v2022_1_Hs_symbols-Unnamed_1436
Genes (63): ABCG5, ACVR1B, ADGRV1, APLN, ARHGAP32, ATG12, ATXN2, CASQ2, CBFB, CCNK, CD151, CDC73, CUL4A, DYNLL1, EIF2AK3, H2AC17, H4C1, HOOK3, IFT140, IL18R1, IRX6, L3MBTL3, LHX3, LMO4, MAP2K4, MCM3AP, NEURL1, NR1H4, NUMB, QTRT1, RNF185, RPS19, SEMA5A, SLC6A3, SLC7A3, SLC7A5, SLC9A1, SOD1, SPHK1, ST3GAL1, STAT2, STX8, TBX15, TFE3, TGFB1I1, TGFBR2, TGIF1, THBS1, THBS4, TP53BP1, TPST2, TSC2, TSPY9, TTC4, UBE3A, UCP3, USP7, VAMP4, VEPH1, WNT10A, WNT11, WNT5A, WNT5B

Column: mmc5.xlsx-h_all_v2022_1_Hs_symbols-Unnamed_1437
Genes (64): ABCG8, ASAH2B, BANF1, BMP7, BYSL, C5, CAMK2A, CCKBR, CD34, COLEC11, CUL3, DDX18, DOCK7, EIF4A3, ELL3, ELOVL1, GALR2, GPR68, H4C2, H4C4, IRX3, JPH4, MAGT1, MTMR2, NEURL1, NEXN, NR1D2, PIGL, PNPLA3, POPDC3, PSTPIP1, RGN, RNF185, S100A7, SAP130, SAP30L, SCGB1A1, SLC35B4, SLIRP, SNX3, SOCS1, SOD2, SPOCK2, STAT3, STX16, SYVN1, TCEA1, TGFB2, TGFBR3, THPO, THRA, TNKS, TP53BP2, TP73, TPST1, TSG101, TSPO, TSPY3, TTBK1, UBE2O, UCN, WNT7B, XBP1, ZNF536

Column: mmc5.xlsx-h_all_v2022_1_Hs_symbols-Unnamed_1438
Genes (64): AKAP6, AP1S2, ARL6, BMS1, BNIP3L, C5AR1, CALCA, CD3D, CD3E, CLDN12, CNOT9, CUL2, EFCAB7, EIF2B2, EIPR1, EPC1, FGF18, GBF1, GNPNAT1, H2AC18, H4C6, HEATR6, IRX1, LRIG2, MAPKAPK5, MYADM, NR2C2, NRP2, OR51E2, OTUB2, PDE5A, PIGB, RAB17, RND2, S100A8, SEMA4A, SHOC2, SLC12A8, SLC25A28, SLC34A1, SLC6A9, SNPH, SPINK7, SQSTM1, SRSF9, ST6GAL2, STAT4, STX11, TCEA2, TGFB3, TGIF1, TGM2, THBS4, THOC1, THRB, THY1, TP73, TUBG1, UBASH3B, UMOD, VCP, WDR59, WNT10B, XDH

Column: mmc5.xlsx-h_all_v2022_1_Hs_symbols-Unnamed_1439
Genes (62): AP1G2, BMPR1A, CAMK2A, CASR, CDC14B, CKAP5, CLDN10, CLEC19A, CLPP, CPEB4, CSRP3, CUL1, DISP1, DOC2B, DPY30, FAM161A, FGF17, GDPD5, H2AC19, H4C12, HMBOX1, KLF10, MAGI2, MCTP1, NLRP12, NRP1, NSUN3, PCYOX1L, PPP1R3G, PRP4K, RAB11A, ROCK2, RSAD2, S100A9, SCARB2, SFRP1, SLC25A1, SMARCA5, SMC3, SON, STAT5A, STX10, TCF4, TGFBR1, TGM2, THBD, THY1, TIE1, TMSB10, TOX, TPD52L1, TRAF6, TSPY4, TTN, URI1, USF1, VAMP8, VDR, XBP1, XRCC3, ZNF557, ZPR1

Column: mmc5.xlsx-h_all_v2022_1_Hs_symbols-Unnamed_1440
Genes (61): ACTN2, ADAMTS1, AP1M1, BECN1, BHLHE41, BMPR1B, BMPR2, C1QBP, CD3E, CLDN8, CPNE3, DDA1, DEFA1B, DNAJC5, EED, FAM50A, FBXO38, FGF16, FKBP6, FOSL1, GAL3ST3, GATD3, H4C11, HCAR3, IP6K1, KBTBD8, LPIN3, LZTS3, MADD, MAP3K13, MCPH1, MMRN2, MRPS14, MYOM2, PALS1, PLA2G12B, PPP1R1B, S100A12, SLC38A1, SLC43A1, SOX4, SPIRE2, SPTLC2, SRGAP3, STAT5B, STRA6, TBX3, TGFBR2, THRA, THY1, TIAM1, TK1, TPR, TSG101, TSPY8, TUB, USP32, VCAM1, VEGFA, XK, YWHAZ

Column: mmc5.xlsx-h_all_v2022_1_Hs_symbols-Unnamed_1441
Genes (60): ACTN3, AGXT2, ARHGEF2, BEND5, BMPR2, BOK, C6, CAMK2B, CAV1, CBLB, CCNB2, CD3G, CHMP7, CLDN6, CREG1, FGF23, FOSL1, GALR2, GID4, GNPTG, H4C3, HERC2, HNF1A, IQGAP1, IQSEC1, IST1, JAGN1, LMNB2, MACROH2A1, MARCO, NAV3, NKX2-1, NR1I2, PNPLA4, PRDM14, S100A13, SCAMP1, SFRP2, SLC35D4, SLC9A7, SLITRK6, SNAI2, STAT6, STMN4, TGFBR3, THRB, TIE1, TK2, TLE6, TSC1, TULP1, TWIST1, UQCC6, URB2, VCP, VSNL1, YWHAE, ZAP70, ZBED2, ZNG1F

Column: mmc5.xlsx-h_all_v2022_1_Hs_symbols-Unnamed_1442
Genes (62): BFSP2, BMP2, CALM3, CAMK2G, CAPN1, CAPRIN2, CAV2, CBLN1, CCDC3, CCKAR, CCNE2, CDKL1, CFB, CILP, CLDN2, COX4I2, CUL7, DDX21, EIF3CL, ENDOU, GARIN1B, GNPTG, HNF1B, ICAM5, IL33R, KCNAB2, KIF14, KLF10, MBTPS1, MYLK3, NAV2, NR1D1, NRP1, PDCL3, PIP4K2C, PRR7, PTTG1IP, RAB29, RBM26, SFRP4, SGK1, SMARCA2, SOX9, SPATA2, STATH, SUPT3H, TECR, TFEB, TGM1, TIMP1, TLE1, TLR2, TNFSF4, TRIM11, TRIM24, TSC2, TUT7, TWIST1, TXK, VDR, VTN, ZFP36

Column: mmc5.xlsx-h_all_v2022_1_Hs_symbols-Unnamed_1443
Genes (62): ABCC10, ABCC11, ANTKMT, ARHGEF2, ARRDC4, C1QBP, CAPN2, CASR, CCKBR, CCNB1, CCR2, CLDN1, CREB3L3, DDX21, DPY30, FARP2, GDF3, GPRASP3, H4C8, HDAC3, HLTF, HMBOX1, HYAL2, IQGAP1, KMT2D, MPDU1, NDEL1, NETO1, NEURL1, NHERF4, NKX2-1, OXSR1, PINK1, PLEKHA8, POMK, RELL1, RFPL4AL1, SAMSN1, SAP30, SAP30L, SCG5, SCX, SERPINB4, SNX4, SOX10, STX4, TCF3, THBS1, TLE2, TLR1, TLR3, TMEM242, TMUB2, TNFRSF4, TNFSF11, TSG101, VGF, VWF, WASF1, ZEB2, ZFY, ZNF503

Column: mmc5.xlsx-h_all_v2022_1_Hs_symbols-Unnamed_1444
Genes (61): ACVR2A, BAIAP3, CAAP1, CAMK2B, CASQ1, CAT, CD247, CD40, CHAC1, CLDN9, CNBP, CRACR2A, EXO1, EZR, GOSR1, H4C2, HAVCR2, HESX1, IFIH1, KIAA0319, KSR1, MGARP, MRPS34, NKX2-1, NR2E1, NRP2, PLEKHM1, PLPP3, RIOX1, RPS6KA4, SBK2, SCNN1B, SERPINB7, SHANK3, SLC1A3, SLC2A10, SMARCA4, SMARCA5, SNN, SNX3, SP100, SPHK1, SRSF6, STXBP1, SUMO1, TCF7L2, TLE3, TLR2, TLR4, TRIM49D2, TSPO, TTK, TXN, VANGL1, WDR1, WNT1, WNT3A, YEATS4, ZNF329, ZNF814, ZW10

Column: mmc5.xlsx-h_all_v2022_1_Hs_symbols-Unnamed_1445
Genes (61): ACBD3, ACVR2A, AP3D1, BOLL, BRSK1, CALR, CD4, CEACAM1, CHRNA6, FGF19, FOXL2, FZD9, GBF1, H4C5, HDAC3, HMGA2, ITM2C, KALRN, KAT2B, LAMTOR3, LRIG2, NRP1, ORAI1, PLEKHA8, PPP1R26, PPP1R9B, RIN3, RNF146, RNF26, SART1, SFPQ, SHISA7, SLC22A16, SLC2A1, SOX13, SOX17, STK33, STXBP3, TBL1XR1, THBS4, TIMD4, TJP1, TLE4, TLR3, TMEM59, TMPO, TNF, TNFSF18, TRADD, TRIM25, TTN, TXK, UBE2L3, UBTF, VIM, WNT3, ZC3H10, ZEB1, ZNF16, ZNF322, ZNF830

Column: mmc5.xlsx-h_all_v2022_1_Hs_symbols-Unnamed_1446
Genes (61): ACTN4, BMP15, BST1, C9, CA2, CARTPT, CAT, CCDC70, CCL1, CD4, CDK5R1, CHRFAM7A, DERL1, DNAJA3, DPH6, FGFBP1, GDF5, GGNBP2, GRXCR2, H4C13, IPPK, JPH4, KAT2B, MAGI2, MAP3K12, MFSD2A, NOL3, NR2E1, OR51E2, PARP10, POFUT3, PTGES, RAB11A, SF3A2, SHISA9, SLC2A3, SLC45A3, SMARCB1, SMPD1, SNX4, SOCS1, SPI1, SUV39H2, SYNGAP1, TBL1XR1, TCF12, TDRD12, TFB2M, THPO, TLR4, TNFAIP3, TNP1, TPGS1, TRPV1, TUBA4A, TYK2, UBE2V1, UNC119B, URB1, WASL, WNT5A

Column: mmc5.xlsx-h_all_v2022_1_Hs_symbols-Unnamed_1447
Genes (62): ACTG1, APOL1, ATOH8, AURKB, B3GNT9, BST2, C7, CA7, CAMK2G, CCL2, CD5, CDH1, CDK5R1, CDKL2, CERK, CFLAR, COX4I2, DDX46, EI24, ESAM, FKRP, H4C14, HAP1, HPS4, ISG15, KLF10, LAPTM5, LIN28A, LIPK, NKX6-2, PDE5A, PER2, PLPPR4, POFUT3, PRR5L, RIPK1, SLC25A31, SLC4A1, SLC7A3, SLC7A5, SMARCC1, SMPD2, SNAP23, SRC, SRSF1, SUV39H2, SYN3, TCF15, TLR5, TMEM116, TMF1, TNFRSF1A, TNP2, TUBA3C, UBE2D3, UBE3A, UGDH, VSNL1, WNT7A, YTHDC1, ZBP1, ZMYM4

Column: mmc5.xlsx-h_all_v2022_1_Hs_symbols-Unnamed_1448
Genes (61): ABHD11, ACVR1, ALKBH1, ARHGAP11B, ATAD5, BRCA1, CA12, CALR, CAMK2A, CCL3, CD5L, CD6, COLQ, CRACR2A, CTR9, DDRGK1, DISP2, E2F8, ENTPD2, FIG4, FZD5, GDF5, GOLGA8Q, IFT22, IGFN1, LACRT, LIPN, MMP28, NADK, NAPG, NR1I2, NR2E1, NUAK1, PGLYRP1, PPM1D, SFT2D3, SLC35B4, SMS, SPHK1, SPSB2, SRRM4, SRSF2, TCF20, TIAL1, TLCD3B, TNFSF13, TNKS, TNXB, TOP1, TP53, TSPAN7, TYRO3, UBE2G2, UBP1, USP4, VAMP2, WNT1, WNT7B, ZMYM3, ZNF768, ZW10

Column: mmc5.xlsx-h_all_v2022_1_Hs_symbols-Unnamed_1449
Genes (61): ACOD1, ACVR1, ADTRP, AXIN1, BAG6, BRAF, BUB3, CACNA1C, CASP2, CAV1, CCK, CCL3L1, CD6, CDC20, CDC6, DCSTAMP, DDX31, EIF3C, ITCH, LDB1, MAEL, MAFK, MAP3K14, NAA11, NAPA, NR1H2, OGT, PALS1, SCARF2, SEC16B, SEC22B, SLC5A3, SMARCC2, SNCA, SOCS5, SQSTM1, SRSF3, STRADA, TCF21, TCL1A, THAP9, TIAM1, TMF1, TNFSF12, TNIP3, TOP1, TOP2A, TP53BP1, TSPAN8, TTBK1, TUBB2A, UBASH3B, UBE2L3, UBTF, UCN2, USP7, USP9X, VAMP7, WNT10B, WNT2, ZMYM6

Column: mmc5.xlsx-h_all_v2022_1_Hs_symbols-Unnamed_1450
Genes (61): ACTN2, AGBL4, AJUBA, ANP32A, ARHGAP44, AURKB, AXIN2, BRSK2, CAV3, CBX2, CCL4, CCM2, CCNA2, CCRL2, CD1D, CDK5R1, DEDD, DLG5, DUSP26, E2F8, EIF3D, F2RL3, FBXL15, GOLGA8O, GOSR2, HHIP, JADE1, KDM4A, MIXL1, NDEL1, NMNAT1, PER3, PICALM, PPP1R9B, PYCR3, RBM19, SLC61A1, SMARCD1, SOAT1, SPSB4, SRPK2, STBD1, SUMO1, TENT4B, TIE1, TMSB4X, TNFSF9, TOP2B, TP53, TP73, TSPAN6, TYROBP, UCN, UQCRFS1, VPS72, WNT11, WNT3, XCL2, ZDHHC12, ZNF236, ZNF750

Column: mmc5.xlsx-h_all_v2022_1_Hs_symbols-Unnamed_1451
Genes (60): AKAP4, ARHGEF28, ATAD1, BAZ1B, BMP5, BRCA2, BRCC3, C19orf12, C8A, CCL5, CCNA1, CD8A, CHMP4C, CLDN5, DYNC2I2, ENC1, EOMES, FZD1, GJA10, GZF1, IQSEC1, LBH, LIN7A, MAPKAP1, MLX, NR1H2, NR2C1, PARP10, PCGF1, PDLIM1, PER2, PREPL, PSCA, PXYLP1, S1PR4, SEMA5A, SLC25A12, SLC30A1, SLC43A1, SLC4A11, SMARCD2, SOX4, ST8SIA2, SYK, TIMP1, TNFRSF14, TOP3A, TPD52L1, TPGS1, TSPAN4, TUBG1, UCN, UNC5A, UVRAG, VGLL4, WNT5A, XBP1, YTHDC2, ZNF419, ZNF668

Column: mmc5.xlsx-h_all_v2022_1_Hs_symbols-Unnamed_1452
Genes (61): ACVR2A, ADAMTS12, ASAH2B, C8B, CCKAR, CCL7, CCNB1, CD2, CPSF4L, CRLF1, DHX58, DOK2, EHMT1, FZD1, FZD4, GPR137B, HAT1, KCNAB2, KCNK5, MAFK, MFHAS1, MMEL1, NAA11, NR2C2, NRP1, OPN1MW2, PITPNM1, PKD2L1, PLA2G10, PUM3, RAB2B, RAPGEF2, RAX2, RHOT2, RIPK2, SGCB, SLC23A2, SLC30A2, SLC7A5, SMARCD3, SPECC1, SPR, SQSTM1, SST, TAC1, TCP1, TJP1, TNF, TP53, TPI1, TRADD, TUT1, UBA3, UCP2, USF1, VASP, WNT6, WWC2, XDH, ZDHHC12, ZMIZ2

Column: mmc5.xlsx-h_all_v2022_1_Hs_symbols-Unnamed_1453
Genes (61): ABCB11, ABCG1, ACTN3, ADAM17, ADGRV1, ARHGEF7, ARTN, ATG4C, BCL10, BMP15, C3, C8G, CAMK2A, CCL8, CCRL2, CD84, CD8B, CDC42, CPLANE2, CST7, CYP4F2, DCLRE1A, EDF1, FADD, FIBP, FZD4, FZD6, GALR3, GOLGA8H, KLHL22, MOB1B, NOL3, NOM1, PAPOLG, PDLIM7, SELENOO, SEMA6D, SLC30A3, SLC6A8, SMARCE1, SPRY4, SPTA1, SRSF4, SSTR3, TEAD1, TLE6, TLR2, TM7SF2, TMEM87B, TNFAIP1, TNIP2, TP53BP1, TRPS1, UBE2M, ULK2, UMOD, USF2, VBP1, WNT7A, XRCC3, ZNF385D

Column: mmc5.xlsx-h_all_v2022_1_Hs_symbols-Unnamed_1454
Genes (60): ABCC11, AIP, ANKRD13A, ANKRD27, BICC1, BMP6, BTAF1, CBR4, CCL11, CCND2, CD74, CDH1, CYTH2, FZD7, HAP1, IRS2, ITGB1BP1, KDM8, MAPKAPK2, MKKS, NR1H2, NUP153, PARP9, PLA2G7, PLEKHF1, PLXNA4, PTTG1, RANBP17, RIOK3, RIPK1, SEC24C, SGCD, SLC30A4, SLC35B4, SNAI1, SPDYE8, SRM, SRSF5, SYTL1, TAAR5, TACR1, TEAD4, TIMELESS, TLR4, TMEM25, TMPRSS2, TNFAIP3, TP73, TRAF2, TSG101, TXNDC5, UPK1B, VCP, VDR, WNT7B, YBX3, ZAP70, ZFP36L1, ZNF750, ZPR1

Column: mmc5.xlsx-h_all_v2022_1_Hs_symbols-Unnamed_1455
Genes (58): ALMS1, ANKRD13C, ATG4D, BHLHA9, BIRC7, BRCC3, C9, CA2, CAMP, CCL13, CD3E, CDK5R1, CDK5R2, CRADD, FBH1, FOXH1, FZD8, GCC2, GPRC5A, HELZ2, ITGB1BP1, MAP3K7, MAP7, MEIKIN, MFSD2A, MTMR2, NHERF4, NOG, NR2E1, NR4A3, PAPSS2, RAB2B, S1PR2, SEMA3E, SESN2, SGCG, SHANK3, SKIC2, SLC16A2, SLC25A14, SLC4A4, SNCA, SRP9, SRSF6, STAT1, TEAD3, TIFA, TNF, TNFAIP6, TNFRSF11A, TPR, TRAF6, ULK1, UTRN, VDAC2, VEGFA, WNT8A, ZNF668

Column: mmc5.xlsx-h_all_v2022_1_Hs_symbols-Unnamed_1456
Genes (58): ACVR1B, ACVR2B, AJUBA, ANGPTL1, ANP32E, APLN, ATAD1, BNIP3, BTRC, CA7, CASP8, CCL14, CD59, CD8B2, CDK11A, CLDN5, CLSTN3, CPNE1, CSMD1, DDX39B, DRC1, FZD9, GDF5, HSDL1, IL36R, MALL, MBD2, NEXN, NR2C1, PAPSS1, PEA15, PINK1, PIWIL1, PPP1R15B, RANBP3, RHOXF2B, RNF128, SLC17A1, SLC22A16, STAT5B, SYS1, TAP1, TEF, TNFRSF1A, TNFSF10, TNP1, TRIO, UFD1, UNK, VDAC1, VEGFA, VHL, WNT8B, ZC3H11B, ZC3H12A, ZFHX4, ZFP36L1, ZNF669

Column: mmc5.xlsx-h_all_v2022_1_Hs_symbols-Unnamed_1457
Genes (58): ABCC3, ADAM9, APOL1, BLTP1, BOC, BPIFB1, BRSK2, BTRC, CASP4, CCDC61, CCL15, CCND3, CD9, CDK15, CNOT12, CXCR4, EVPLL, FBXL20, FCGR2C, HERC1, IL18R1, IL33, ITM2C, KLF4, LPCAT1, LPIN2, MAP3K6, MUL1, MYRF, NCOA3, NELFE, NOC3L, NR2C2, PEX3, RELL1, RNF34, S1PR2, SCGB1A1, SCRT1, SLC34A1, SLC35D4, STK3, SYNJ1, TARBP2, TCF7L1, TERT, TMTC4, TNF, TNR, TOX, TPBG, TRPC5, VEGFA, VIL1, WNT10B, ZBTB8B, ZFP36L2, ZNF665

Column: mmc5.xlsx-h_all_v2022_1_Hs_symbols-Unnamed_1458
Genes (59): ADGRG1, BIRC7, CCL16, CCND3, CCNL2, CCT6A, CD9, CLRN2, CNOT9, CNTNAP1, ELOVL4, EMC2, FGF18, FUZ, HIP1R, ITGA8, KHSRP, KMO, MFRP, MYADM, NANOG, NDST2, OVOL3, P2RX6, PHOX2B, PIGY, PNPT1, RAB7A, RASSF2, RIPK2, SCRN3, SETD3, SLC19A1, SLC25A18, SOD1, SOX7, SPDYE6, SRSF7, STK4, SYNJ2, TAOK2, TBXA2R, TF, TNFAIP3, TNS1, TPO, TRIM25, TRIP10, TRPS1, TRPV1, TSC1, UMOD, USP9X, VEGFC, WAS, WNK1, WNT11, WNT3A, ZNF408

Column: mmc5.xlsx-h_all_v2022_1_Hs_symbols-Unnamed_1459
Genes (57): ARMC10, AURKA, CAMK2D, CAPN2, CARF, CASP3, CAV1, CCDC154, CCL17, CCNE1, CD14, CD4, CHMP6, CST7, DGKD, DMRTC1B, EDEM1, ELL3, EPM2A, EZR, FADD, FRMD8, H1-10, H2AC19, IFT20, IGSF8, IST1, KAT6A, MAP3K12, MSMP, NADK, NELFA, NIPSNAP1, NR1H2, ODAD1, PIK3R3, PKMYT1, PRKRA, PRXL2A, RAB29, RABEP1, RIPK1, SAP30, SFSWAP, SLC25A1, SOD2, SPHK1, SULT1A2, TADA2B, TFAM, TMEM38A, TNFRSF1B, TOP2B, TRAF2, TSC2, VTN, WNT9A

Column: mmc5.xlsx-h_all_v2022_1_Hs_symbols-Unnamed_1460
Genes (58): ACTN2, ADIPOQ, ARHGEF1, ATAD3B, CAMK1, CASK, CCL18, CCNE1, CCNF, CD2, CD5, CDK5RAP3, DNAJA3, DOCK8, ENC1, EPS8L3, GPR55, HAUS8, ITGA8, KEAP1, LAPTM5, NRP1, PAQR8, RGS11, RHBDF2, SLTM, SMC1A, SNAI2, SOD3, SPAG9, SQSTM1, STC2, STK11, STN1, SYT15, TARBP2, TFAP2A, TP53, TPBG, TRA2B, TRAF3, TRAM2, TRAPPC9, TRIP13, TRPM8, TSG101, TSPY1, TSPY2, UBB, UBE2Z, UQCC2, UVRAG, VIP, WARS1, WASF1, WNT1, WNT9B, ZNF736

Column: mmc5.xlsx-h_all_v2022_1_Hs_symbols-Unnamed_1461
Genes (59): AACS, ADCK2, AIP, ASPSCR1, ATP5IF1, BCO2, BEST1, BNC1, BNIP3L, BTK, CACNB2, CAV3, CCL19, CD19, CD2, CD3D, CD84, CDHR1, CDK5R2, CHST1, CORO7, CST7, CUL7, EIF4EBP3, FGFBP2, GALR2, HECTD3, HERPUD1, IKBKG, KDM5D, KLHL15, LIMD1, MICALL1, MTMR2, NUAK2, PHC3, PLA2G10, RECK, RGS9, STX4, SYCE1, TAOK2, TARS1, TFAP2B, TNFSF18, TP73, TPM1, TRAF5, TSPYL1, TTK, UBE2B, VAV1, WAS, WNK4, WNT2, WT1, ZMAT3, ZNF552, ZNF705D

Column: mmc5.xlsx-h_all_v2022_1_Hs_symbols-Unnamed_1462
Genes (56): ACVR1, ANTKMT, CACNB4, CCL20, CD3E, CDK1, CLEC6A, CPNE1, DHX57, DNAJC14, DYNC2H1, EBF2, ELP1, FTO, GDF5, HDAC3, HIRA, HOOK3, KREMEN1, MAGI1, MICALL1, MUL1, PER2, PLXNA4, RNF8, SHANK3, SLC25A2, SLIT2, SOCS6, SOX4, SRSF9, STXBP1, TAFAZZIN, TET1, TFAP2C, TNFRSF11A, TNFSF11, TPBG, TPTE, TRAF6, TRPV1, TTK, TTN, UBE2E2, USP6NL, USP9Y, VCAM1, WASL, WIPF1, WNK3, WNT5A, WWC2, XBP1, YIF1B, ZBTB3, ZNF106

Column: mmc5.xlsx-h_all_v2022_1_Hs_symbols-Unnamed_1463
Genes (56): ACVRL1, AP1S2, APLN, ARID1A, BARX2, BOK, C3AR1, C5AR1, CAPN2, CARD11, CBX4, CCL21, CCNG1, CD3E, CD3G, CD6, CD74, CD83, CEP295, CXCR4, CXXC4, CYP4F12, EIF4H, ELOVL6, IMMP2L, KIFC2, MYOCD, NOM1, PLA2G6, PNPT1, RNASEH2B, RSPH1, SAMD1, SETSIP, SLC25A12, SLC5A6, SOX14, STPG1, SUPV3L1, TBCK, TESPA1, TFAP4, TNFRSF10B, TPM1, TTN, TWIST1, UBE2I, VGF, VSNL1, WNK2, WNT6, XRCC1, ZFHX2, ZNF556, ZNF669, ZYG11B

Column: mmc5.xlsx-h_all_v2022_1_Hs_symbols-Unnamed_1464
Genes (55): ACTR3C, ACVR1B, ADGRV1, AP1G2, AP3B1, ARHGAP10, AXIN1, BHLHA9, BTAF1, BTC, CACNA1I, CAPZA3, CCL22, CD28, CD3G, CPEB1, DLG5, FZD5, KIAA0319, LACRT, MEGF10, MPIG6B, MS4A1, NKD1, NOS1AP, NPEPL1, OSMR, PER2, PLA2G10, PLA2G6, RBM10, RIPK1, SHH, SLC22A14, SLC25A23, SMPD1, SP1, SPDYE8, STC2, TANC1, TFCP2, TIMM29, TNFRSF10A, TPTE, TRHR, TRIP6, UBE2L3, VIL1, VTN, WNT10B, WNT3A, WNT7A, XRCC5, ZNF212, ZNF614

Column: mmc5.xlsx-h_all_v2022_1_Hs_symbols-Unnamed_1465
Genes (58): ACTN2, ADAM17, AP1M1, ARHGAP18, ARHGAP32, AXIN2, BLZF1, BMPR1A, CACNA1H, CAPN3, CCL23, CCNB3, CCNG2, CD22, CD4, CDC14A, CDK11A, CGB7, DHX58, DTNBP1, FA2H, FGD3, FHDC1, IFI27L2, IL32, KCNK5, KREMEN1, LATS1, LPAR2, MLIP, NDFIP1, NKX6-2, NLRX1, NR2F1, OSGIN2, PABPC1L2B, PABPC4, PIF1, RHOXF2B, SHOX2, SMS, SP100, SYAP1, SYNJ1, TBL1XR1, TCF7L2, TOMM70, TRAF5, TRO, TRPM2, VIM, WFS1, WNT8A, XRCC5, YES1, ZFAND2A, ZNF671, ZNF878

Column: mmc5.xlsx-h_all_v2022_1_Hs_symbols-Unnamed_1466
Genes (57): ABCB11, ANKRD27, BANF1, BMP15, CACNA1G, CAV1, CCL24, CCNH, CD80, CFAP91, CLSTN3, CUL4A, CYTH3, DTNBP1, ENDOU, FCN3, FZD1, IL18RAP, IL33R, IRX3, LDLRAD4, LRRK1, NHERF1, NR2F2, NR4A3, PHLDA2, SELENOF, SELENOI, SEPTIN7, SHMT1, SLC19A1, SMC3, SMURF2, SNAI1, SPI1, SPNS1, SPX, SYT7, TAF6, TCAP, TCOF1, TNIP2, TRAF6, TRPC1, TRRAP, TXK, UVRAG, VAMP3, VNN1, VPS37B, WAS, WNT10B, WNT5A, YWHAG, ZBTB8B, ZNF439, ZNF672

Column: mmc5.xlsx-h_all_v2022_1_Hs_symbols-Unnamed_1467
Genes (58): AP5B1, BLZF1, BMPR1B, CACNA1I, CASP3, CAV3, CCL25, CD84, CHRNA6, CREB3L2, CYTH1, DRC2, DUSP16, FIG4, GFUS, HTR3B, IL18R1, KCTD17, KIF3B, KLF7, LGI1, LHX4, MLEC, MYCBPAP, NUCKS1, P2RX6, PAXBP1, PICALM, PLEKHF1, SF1, SLC25A11, SLC39A7, SLC4A4, SLIT2, SNCA, SOCS3, SPHK1, SPP1, TAF9, TBL1Y, TFDP1, TGFB1, TMEM203, TRPC3, TRPC5, TSPY3, TXN, ULK1, VCP, WDR59, WIPF1, WNT11, WNT7A, ZC3H8, ZFP36, ZNF613, ZNF703, ZNF814

Column: mmc5.xlsx-h_all_v2022_1_Hs_symbols-Unnamed_1468
Genes (57): ACOX2, ACTN3, ADGB, ADIPOQ, ARHGAP12, ARL6, ATG13, BAZ1B, C5, CACNA1H, CALB1, CD86, CXCL6, CYP7B1, DDX60L, DYNC2I2, EZR, FBXL15, GALR2, HMGA2, HOPX, ITGB1BP1, KAT2B, LDB2, LGR5, LIN28A, NANOG, OR6A2, OSMR, PLEKHN1, PPP1R11, RBM15, RBM19, SCGB3A1, SHMT2, SLC22A4, SLC25A46, SLITRK6, SOAT1, SPDYE6, SRC, TAF10, TFDP2, TGFB2, TRPC4, TUBG1, USO1, VAMP8, WNT3A, WNT5A, WT1, XBP1, ZC3H12A, ZMIZ2, ZNF148, ZNF35, ZNF726

Column: mmc5.xlsx-h_all_v2022_1_Hs_symbols-Unnamed_1469
Genes (57): ABCC3, ACBD5, AIM2, ANGEL2, APLN, ATP6V0D1, BCL10, BMI1, CA2, CACNA1G, CADPS, CALB1, CALB2, CAST, CAV1, CCNK, CCNT1, CD247, CD27, CD9, CRIPTO, CTC1, CXCL11, FBXO31, FOXN1, HAND1, IL32, KALRN, KCNK17, MAP3K7, MOB3B, OVOL3, PARP12, PIEZO1, PRKRA, RNF10, RNF112, RP1L1, SESN2, SLC22A5, SLC25A12, SLC2A10, SOD1, SRD5A1, SYT3, TFE3, TH, TRPC5, TSC1, TYK2, ULK1, VRK1, XBP1, XPO1, ZNF696, ZNF735, ZNRF3

Column: mmc5.xlsx-h_all_v2022_1_Hs_symbols-Unnamed_1470
Genes (59): ACTL6A, ACVR2A, ADGRG1, AKR7A2, ANXA9, ARHGAP28, AXIN2, BMPR2, BRCA1, BSN, C5AR1, CA3, CALR, CASP4, CASP8, CD33, CDY1, CDYL, CHRFAM7A, CPNE1, CRIPT, CRLF1, CXCL5, FBXL17, FGF18, FNDC3B, HAP1, KIF14, MAIP1, NELFE, NPFF, PHOX2B, PKDCC, PRDX2, RFX8, SEC22C, SLC22A13, SNX4, SORD, SPAG9, SPCS2, STK24, TBX1, TEAD2, TET1, TFPI2, TFR2, THBS1, TNKS, TRPC6, TSC2, TSPY4, TYRO3, WEE1, XPC, XRCC5, YES1, ZNF207, ZNF442

Column: mmc5.xlsx-h_all_v2022_1_Hs_symbols-Unnamed_1471
Genes (57): ABCC10, ACAD11, AIFM1, AP3D1, ARHGEF5, ATP13A3, CA9, CALB2, CCNT2, CD4, CD8A, CDY2A, CLEC6A, DYRK1B, EIF2AK3, EPC1, FZD1, GRHL2, IL33, IQGAP1, IRS2, KLF16, LLPH, MAFB, MBD2, MTHFSD, NIBAN2, NPRL3, PDE8B, PICK1, PTDSS1, PXDN, RAB29, RIPK1, RUVBL1, SMARCA1, SOCS6, SOX9, SREBF1, STK16, TBX2, TEK, TGFB1, TMEM250, TRPM2, TSG101, TSPO, TSPY8, TTBK1, TUBB2A, UBE2L3, UCHL1, VASH2, WNT5A, XCL1, YES1, YWHAE

Column: mmc5.xlsx-h_all_v2022_1_Hs_symbols-Unnamed_1472
Genes (56): ABHD8, AIMP1, AQP10, BIRC7, BMP1, CAV2, CBLN1, CD101, CD5, CD83, CDH1, CDK13, CPEB4, CX3CL1, DEFA1B, DERL3, DNAJA3, FRMD7, FZD9, HES7, KDM8, LBH, LRRC46, LTBP4, MEIKIN, MIS12, NAV3, NHERF4, NRP1, QKI, RASAL1, RB1CC1, RBM15, ROCK2, SLFN11, SMARCA2, SNAP23, SNX25, SREBF2, STN1, TBX3, TF, TGFB1I1, TIA1, TOMM40L, TSHR, UAP1, UBE3A, UCN, VAMP8, WASF1, WNT10B, WNT3A, YWHAH, YY1, ZAP70

Column: mmc5.xlsx-h_all_v2022_1_Hs_symbols-Unnamed_1473
Genes (58): AGBL2, BAIAP3, BPGM, BRSK2, C1QBP, C5, CALCA, CASP1, CASP6, CAV3, CD28, CD36, CDT1, CFLAR, CXCL12, DDX31, DGKI, DMRTC1B, DNAH11, DNAH17, GPRC5A, HLTF, HNF1B, HOOK3, KCTD15, KIF23, KLF4, LOXL3, PAGR1, PCGF2, PDCD5, PHLDA2, PICK1, PRR5L, RGP1, RPS6KA4, SLC25A21, SRF, STIL, STX16, SYT3, TBX18, TFR2, TGFB2, TNFRSF11A, TRIM15, TSPOAP1, TWIST1, UBP1, UMOD, USP48, WRN, XPR1, YWHAH, ZFP36, ZIC1, ZKSCAN3, ZNF556

Column: mmc5.xlsx-h_all_v2022_1_Hs_symbols-Unnamed_1474
Genes (57): ACTN2, ACVR1, ADAMTS12, ADIPOR2, B4GALT2, BCL11B, BRAF, C5AR1, CA2, CA3, CALCR, CASP9, CCR2, CD22, CD8B, CDC73, CDK1, CDK5R1, CDK5R2, CSRNP3, DIRAS3, FCMR, HIRA, LPXN, MAGED1, NCK2, NFKBID, NR1H2, PCYT1B, PGLYRP1, PIP4K2B, PRDM1, RGS20, RNF122, SLC25A31, SMARCA4, SOCS1, SPR, STX11, SYNGR1, TDRD12, TFRC, TGFB3, TK2, TMEM223, TRIM25, TRPA1, TTK, UCK2, UNC5A, UQCC2, USP2, VPS4B, WDR82, XPC, YTHDC2, ZFP36

Column: mmc5.xlsx-h_all_v2022_1_Hs_symbols-Unnamed_1475
Genes (57): ADAMTS2, AP3D1, ASAP2, ATAD5, ATP6V0E1, BAG4, BPHL, BRIP1, BRSK1, C5AR1, CA7, CACNA1A, CASP2, CBR3, CD7, CD80, CORO7, CREB3L1, DYNLL1, ESX1, FASTKD3, FXR2, GALR2, GPATCH3, HAP1, HGS, LIMD1, MACIR, NLRP12, NR0B2, OPN1MW2, PLPP3, PLPP7, PYGO2, SIM1, SPRY4, STEAP4, STK33, STX10, TCF7L2, TESPA1, TGFB1, TGFBR1, TIMM50, TM4SF20, TMEM126A, TMSB4X, TRIM21, TUT1, TWIST1, TYRO3, USF1, UVRAG, VAMP3, XPO1, ZFX, ZNF606

Column: mmc5.xlsx-h_all_v2022_1_Hs_symbols-Unnamed_1476
Genes (53): AACS, ADAMTS1, ALG13, ARHGEF7, BECN1, BTG1, C6, CALCB, CASP7, CD84, CD86, CD8B2, CHRNA6, CRLF1, CUL4B, EPM2AIP1, GDF15, GMFG, MAP3K13, MUL1, NABP1, NEMF, NOL3, PKMYT1, RASSF5, RFPL4AL1, RGN, RGS9, RHBDD1, RNF112, SEC14L1, SEMA5A, SEMA7A, SHARPIN, SIX1, SQLE, SSRP1, STC2, TAOK2, THAP7, THBS1, TNF, TNIP3, TRIM25, TWIST1, UBE2B, USF2, VAV2, WDR77, XRCC2, ZBED3, ZFP2, ZFY

Column: mmc5.xlsx-h_all_v2022_1_Hs_symbols-Unnamed_1477
Genes (56): ASXL3, ATOH8, BAG4, BBOX1, BCAR1, BCL2L12, BRCA2, C2CD2L, CAAP1, CACNA1B, CBLB, CDC23, CHST2, DTNBP1, DYNC2H1, GAL3ST1, GALR2, GPR50, HAP1, IFT20, IL33, ITGB1BP1, ITGBL1, LRRK1, MACIR, MTA1, NEK9, NKX6-2, PCDH20, PER2, RASL11B, RECK, RFX8, SECTM1, SEH1L, SIX3, SPHK1, SRC, SYNPO2L, THRA, TIAL1, TNFSF4, TPH1, TRAPPC6A, TRIM26, UMOD, UNC119, USO1, VDR, VEGFA, VPS72, WASL, XRCC3, YTHDC1, ZIC1, ZNF614

Column: mmc5.xlsx-h_all_v2022_1_Hs_symbols-Unnamed_1478
Genes (57): BAG2, BCAR3, BLK, BMX, BTK, CACNA1A, CASP3, CBLN1, CCDC32, CCDC51, CCR2, CD8A, CDK13, CHMP7, DNAH11, DNER, F2RL3, KAT6A, KRIT1, L3MBTL4, LRRK1, LZTS2, MEDAG, MKKS, MYLK3, NCR1, NRXN3, PAPOLG, PIF1, PJA2, RGN, SAMD1, SART1, SKI, SLC5A6, SPAG6, SRD5A1, SRRM4, STAC, SYNGAP1, TBPL1, TCHP, THRB, TIMP1, TPR, UBA1, UBXN8, UQCC3, USH2A, VEGFB, VHL, WNT3A, YY1, ZIC2, ZNF175, ZNF236, ZNF436

Column: mmc5.xlsx-h_all_v2022_1_Hs_symbols-Unnamed_1479
Genes (56): ACVR1B, ADIPOQ, AP4M1, BRSK1, BUD31, C1QBP, CACNA1B, CACNA1I, CASP4, CBFA2T2, CD38, CD8B, CD9, CDC42BPB, CLRN1, DDX21, ERI1, ERMP1, FXR1, HPS4, HSDL2, HYAL2, KLF10, LACRT, LIN28A, LRBA, LRP8, LZTR1, MRPL14, MYO1G, MYRF, NDUFAF5, NMI, NR4A3, PARD6B, PNPT1, PPP1R1B, PSMG1, SEC22B, SKIL, SOAT1, SPAG9, SRD5A2, SYNJ1, TBL1XR1, TCP1, TNFRSF4, TNFSF8, UBASH3B, UBE2A, VEGFC, WDR76, YWHAE, ZFP36L1, ZIC3, ZYX

Column: mmc5.xlsx-h_all_v2022_1_Hs_symbols-Unnamed_1480
Genes (56): ACVR2A, AIM2, AKR1D1, ALKBH7, ANGEL2, ARHGEF2, ARTN, AXIN1, BMP2, BUB1, C1QBP, CACNA1C, CACNA1H, CACNA2D1, CASP9, CBFA2T3, CCNB1, CD2, CD47, CD8B2, CLOCK, CTC1, DNAJB14, DOC2B, GDF3, HMGA2, HNRNPCL3, IFITM1, ITCH, KCNH7, KCTD17, KIRREL3, LRP8, MTA1, MTMR2, NRXN1, PHF23, PRAMEF14, S1PR2, SEC16B, SEC24D, SEMG1, SNX4, STAT6, TLR1, TSC1, TYK2, UBE2B, VAV1, VLDLR, WDR59, WLS, WT1, ZNF16, ZNF711, ZNF830

Column: mmc5.xlsx-h_all_v2022_1_Hs_symbols-Unnamed_1481
Genes (58): ACTN3, ALX1, AOC3, AXIN2, BBS10, BCL10, BRCA1, CACNA1G, CACNB1, CD33, CD40, CHCHD5, CHCHD7, CNBP, CRIPTO, CXCR4, DCLK1, DNER, DOC2A, EED, FRMD1, GCM1, GXYLT2, LATS1, LHX3, LIN28A, LTBP4, MRPS26, MS4A1, NCOR1, NDRG4, NKX2-1, NRXN2, NTNG2, OR4F29, PKDCC, POM121, PSME3IP1, RASSF9, SEMG2, SLC25A14, SLC25A46, SLFN11, SNX3, SPAG1, SPAG6, SPOCD1, STAU1, STBD1, TFAP2D, TLR2, TYK2, UBE2I, VAV2, VRK1, XBP1, ZNF205, ZSCAN21

Column: mmc5.xlsx-h_all_v2022_1_Hs_symbols-Unnamed_1482
Genes (58): ABCB11, ACTC1, ARMC10, ATP6V0D1, AURKB, BMP3, BRAP, BTG2, CACNA1D, CACNA1I, CARD19, CASQ2, CD22, CD27, CD40LG, CELSR1, CHRNA6, CLIC3, CNOT9, EHMT1, ELL3, FKRP, FZD5, GBF1, GGTLC3, GPR37L1, IL27RA, IL33, KALRN, LGALS12, MBD2, MIDEAS, MINDY3, MRPS24, NCOR2, NEURL1, PSCA, RNMT, SAMSN1, SHISA7, SLC25A33, SLC2A10, SPAST, SREBF1, STC1, SUMO1, TLR2, TLR3, TMCC2, TTBK1, TXNDC15, TYROBP, VCAM1, VRK2, XPC, ZBTB17, ZNF24, ZW10

Column: mmc5.xlsx-h_all_v2022_1_Hs_symbols-Unnamed_1483
Genes (57): ACVRL1, ARHGEF10, ARHGEF5, ATP2C2, BMP4, BOD1, BRMS1L, CACNA1E, CACNA1H, CALR, CASP5, CCND2, CD44, CENPO, CREB3L1, DEDD, FOXRED2, FZD1, GPAA1, HAP1, HSPA13, JPH4, MAPKAPK3, MRPS15, MYOM1, NOA1, NOLC1, PKD2L1, PRDX2, REPS2, RNF112, RSAD2, SHANK3, SHISA9, SLITRK2, SPG7, SPRING1, SREBF2, TAAR2, TAOK2, TESMIN, THEMIS2, TLR3, TLR4, TMEM67, TNKS, TUFM, UBE2A, UBP1, VCL, VSIR, VTN, WNT3A, WWC2, YY1, ZNF33A, ZNF430

Column: mmc5.xlsx-h_all_v2022_1_Hs_symbols-Unnamed_1484
Genes (56): ACTG1, ACVR1B, ADAM9, ATG5, ATP6V1E2, C7, CACNA1G, CALM1, CAMK1, CBFA2T2, CBL, CCNB2, CD28, CDK5R2, CER1, COG7, COQ5, CUL3, DDX39B, DPF3, FBXL18, FZD4, KCNK17, MAGI1, MARF1, MICAL2, MRPS11, MYPN, NEK4, NME5, NOD2, NR1H2, PLXNA4, RAB7A, RIPK1, RNF14, SCGB1A1, SEC16A, SF1, SLC30A1, SLC4A2, SRC, STAR, SYT8, TET1, TLCD3A, TLR4, TMBIM6, TMEM107, TNIP2, TTC21B, VEGFA, WARS1, ZMYM5, ZNF207, ZNF33B

Column: mmc5.xlsx-h_all_v2022_1_Hs_symbols-Unnamed_1485
Genes (58): ADAMTS20, ADGRG1, ARHGEF5, BTRC, BUB1B, CACNA1F, CARTPT, CASP6, CCNE2, CD3E, CDC73, CHRFAM7A, COLEC11, CRADD, DCLK1, EIF3CL, FZD6, HERC1, HES7, HSD17B8, IFIH1, JAGN1, LPGAT1, LRRFIP1, MAGED4B, MAPK8IP1, MCU, MRPS9, MUC16, NEURL1, NHERF2, NMI, NR2E1, PPM1F, PTP4A1, RAB11A, SAFB2, SERPING1, SLC25A33, SLC45A3, SRMS, STAT3, STK3, STRADA, SYS1, TYRO3, UBA5, UMOD, USF1, VAMP4, VEGFB, WEE1, WNK4, ZBED3, ZC3H12A, ZFP37, ZKSCAN3, ZSCAN21

Column: mmc5.xlsx-h_all_v2022_1_Hs_symbols-Unnamed_1486
Genes (58): ABCC10, AURKB, BMP5, BRSK2, C1GALT1C1L, CASR, CCND3, CD14, CD36, CNOT9, CXXC4, DNAJC30, DOCK7, EVI5, FADD, FZD9, GCC2, GOLGA5, HGS, IFT70A, INSM2, LIN28A, LPCAT1, LRRC4B, MAP2K4, MRPS6, MZF1, NLRP12, PHOX2B, PLA2G7, PLXNA4, PRR5L, PUM1, RPS6KA5, SLC30A3, SLC7A7, SLIT2, SLX4, SNAP23, SRP54, STAT5A, STK11, STK40, STX16, TEK, TLR5, TMF1, TRAF4, TRIM11, TRIM48, TTI2, TYROBP, USF2, VCAM1, VCPIP1, VEGFC, WNT1, ZBTB14

Column: mmc5.xlsx-h_all_v2022_1_Hs_symbols-Unnamed_1487
Genes (58): ABCG1, ATG12, BMP6, BRAF, BTG2, C8A, CALCR, CASQ2, CCND2, CD3E, CDC42, CYBRD1, ECHDC3, EMILIN2, ERAP2, ESPL1, FYCO1, GPR55, HIP1R, IL33R, ITGBL1, LBH, LITAF, LPXN, MAPKAPK2, MRPS5, NAPG, NEURL1, NR2E1, NTNG2, PLCZ1, PPP1R9B, RIPPLY1, RNF26, RNF34, SLC25A31, SLC7A6, SP6, STAT5B, STX11, STX4, SUCLG2, TERT, TNF, TTLL4, TYMS, UQCC2, UVRAG, VAPB, VDR, VIL1, WNT3A, WNT5A, ZC3H12A, ZFHX2, ZFX, ZNF43, ZP3

Column: mmc5.xlsx-h_all_v2022_1_Hs_symbols-Unnamed_1488
Genes (57): ALMS1, ALPK1, ARHGAP11B, ARHGAP24, ASRGL1, C8B, CACNA1S, CARD9, CASR, CD38, CD3E, CD80, CDC73, CEP57, CHCHD6, CHRNA6, CRPPA, DHX58, DIXDC1, DOP1B, EXOC3L2, GPR52, ITM2C, KL, MAP3K13, MGARP, MRPL41, MTDH, NAPA, NEXN, PDE4DIP, PPP1R9B, RMI1, SLC13A2, SLC25A21, SLC8A1, SRPK1, SRPX, STK17B, STX10, SUCLG1, SULT1E1, SUV39H1, SYNPO2L, TCL1B, TFAP2A, TNFRSF1A, TSPAN6, VAPA, VCP, VEGFA, VTN, WNT11, ZFAND1, ZFY, ZNF76, ZSCAN16

Column: mmc5.xlsx-h_all_v2022_1_Hs_symbols-Unnamed_1489
Genes (58): ACP4, AP3B1, ARHGEF2, BCAR1, BECN1, BOC, C8G, CACNA2D1, CEP135, CORO7, DTNBP1, ELL3, ELOVL4, EPPK1, FER1L5, FNIP1, FOSL1, GJA10, KLF11, LIN7A, MRPL40, MRPL45, MTA2, NAV2, NLRP12, NOLC1, PIP4K2C, RCE1, RGN, RPS6KA4, RTN4IP1, S1PR2, SFPQ, SLC8B1, SLC9A1, SPSB1, SRPK2, STK17A, SUCLA2, SYCP1, TDRD12, TFAP2B, TJP2, TMF1, TNIP2, TNNI2, TRPA1, TSC22D4, TUBA1A, UBA52, UTP14C, VDR, VEGFB, WAS, WLS, WNT9B, ZIC1, ZNF91

Column: mmc5.xlsx-h_all_v2022_1_Hs_symbols-Unnamed_1490
Genes (58): ACVR2B, ATP6V0D1, ATP6V0E1, BMP7, CACNB1, CACNB4, CALCR, CALM1, CCDC3, CCNK, CD86, CDH1, CHRFAM7A, COA8, CROCC, CTR9, DDX21, ESX1, FRMD1, GALR3, HDAC3, HELB, HYAL2, MAP3K13, MCFD2, MED25, MRPL32, MYADM, NAF1, NHERF1, NLRP12, NR1D1, PLEKHN1, PREX2, RAB11B, RIC3, RNF34, SCIN, SEMA4A, SEMA7A, SPATA2, SRPRA, STK11, TAF1, TFAP4, TMEM43, TMSB4X, TOP2A, TRIM15, TRIM63, UCN, UPK1B, VEGFC, WAS, WNT5A, XDH, ZIC2, ZNF99

Column: mmc5.xlsx-h_all_v2022_1_Hs_symbols-Unnamed_1491
Genes (57): ACVR2A, ADAMTS20, AGBL4, AUNIP, BHLHE40, BMP8B, C1QA, C9, CACNB2, CASP8, CD40, CDK1, CDK5R1, CDK5RAP3, CHMP6, DDX39B, DPM1, ESPL1, FBXO11, GALNT4, GFM2, HSPA13, MAP3K13, MYADM, NOG, NOL3, NR4A3, NRXN3, NSD2, NTN1, PBX4, PKHD1L1, PPM1F, PPP1R9B, SESN2, SKIC2, SLC16A6, SPAG9, SULT1A2, TAF2, TFDP1, TMEM129, TMEM25, TNFSF18, TNIP3, TP53, TRIM64B, TRPA1, UBE2Q2, UGCG, VHL, WNT7A, XRCC5, ZBTB35, ZIC3, ZNF239, ZNF804A

Column: mmc5.xlsx-h_all_v2022_1_Hs_symbols-Unnamed_1492
Genes (56): ADIPOQ, AKAP4, ARHGEF2, B4GALT4, BMPR1A, BRS3, CACNB3, CASQ1, CAT, CAV1, CD4, CEP57, CHST2, CLXN, DCAF5, DPF1, GLP2R, GLRA3, HAP1, IL33R, ITCH, LRRC8E, MARS2, MFSD2A, MIS12, MRPL11, MSC, NEK4, PDGFD, PKD2L1, PSTPIP1, RSPO3, SEPTIN7, SLC16A5, SOCS5, SOX13, STRADA, TAF4, TFRC, THOC6, TNF, TP53BP1, TPGS1, TRIM49C, UGDH, UPK2, USP42, VIP, WDR26, WNT11, WRN, YES1, ZC3H12A, ZNF143, ZNF2, ZNF34

Column: mmc5.xlsx-h_all_v2022_1_Hs_symbols-Unnamed_1493
Genes (57): ACVR2B, B4GALT3, BUB3, CASP9, CAV3, CD40LG, CHMP4C, COXFA4L3, CYBC1, DCLK1, DPM2, EDEM3, FRMD8, HIP1R, LDLRAD4, MAP4K4, MAP7D3, MGARP, MRPL9, MTDH, MYCT1, NOS1AP, NRXN1, NRXN3, NUP37, PAX8, PER2, POMGNT2, RAB17, RMI1, RPS6KA5, SHOC2, SLC16A4, SLC20A1, STK3, SULT1A1, SYT8, TAAR5, TAF5, TEDC2, TGFA, TNFAIP3, TP73, TTC5, UGT8, UPK3A, VGLL4, VIPR1, WASHC5, XBP1, XPC, YIF1B, ZBTB16, ZDHHC12, ZNF3, ZNF436, ZNF93

Column: mmc5.xlsx-h_all_v2022_1_Hs_symbols-Unnamed_1494
Genes (57): ACTL6A, AIMP2, ARMC10, ATAD1, ATOH8, B4GALT2, BICDL1, BMPR1B, C1QB, CACNB4, CALM2, CARTPT, CCNT1, CD33, CD6, CXCR5, DDX21, F2RL3, FASTKD4, GNPAT, HKDC1, IFT20, IFT70A, IRS4, KMT2D, MRPL1, NR2C2, NR4A3, NRIP1, NRXN1, NRXN2, RAPGEF2, SAP30, SEMA3E, SLC16A3, SQSTM1, STAM, STK4, SULT1A3, SYT7, TAF6, TFEB, TGFB1, TRAF7, TRIM25, TRIP13, TTI2, UBAP2L, UCK2, VCAM1, VIPR2, XG, XPO1, YWHAG, ZNF655, ZNF711, ZNF764
